Source: Rummagene, which extracts columns of genes from supplementary tables. Genes are given as human symbols even where the study used another organism, and not in the table's order.

Genes (13): FABP2 IL18 LBP MMP14 IGF2 FABP5 MBL2 MMP9 FABP1 TNFRSF11B TIMP1 CD14 PROK1
Column: DataSheet_1.docx-1-Abbreviation
Caption: for a detailed overview of the characteristics of patients selected for longitudinal observation, see **Supplementary Table S1**  Click here for additional data file

Paper: PMC9872723
